Paper: PMC3418807
Source: Rummagene, which extracts columns of genes from supplementary tables. Genes are given as human symbols even where the study used another organism, and not in the table's order.

Column: v1.xml-Table_2-SPECIFICITY
Genes (7): CD14, CD19, IL10, CD4, CD8A, IL4, IL2
